Gene lists read by software from the paper's tables and supplementary files (Rummagene). Names were converted to human gene symbols, whatever the organism studied; row order is not kept.

Genes (15): ABL1 AKT1 APC ARID2 ATM AXIN1 BAP1 BARD1 BCL2L11 BRAF BRCA1 BRCA2 CD4 CDKN2A CHEK2
Column: ct9-11-e00246-s001.xlsx-Sheet1-Supplemental_Digital_Content_1_Sureselect_NCC_oncopanel
Caption: SUPPLEMENTARY MATERIAL

Genes (15): CREBBP CTNNB1 ENO1 ERBB3 ERBB4 EZH2 FBXW7 FGFR1 FGFR2 FGFR3 FGFR4 FLT3 HRAS IDH1 IDH2
Column: ct9-11-e00246-s001.xlsx-Sheet1-Unnamed_1
Caption: SUPPLEMENTARY MATERIAL

Genes (17): IGF2 JAK2 JAK3 KEAP1 KIT KRAS MAP2K1 MAP2K4 MAP3K1 MAP3K4 MDM2 MET MTOR MYC MYCN NF1 NFE2L2
Column: ct9-11-e00246-s001.xlsx-Sheet1-Unnamed_2
Caption: SUPPLEMENTARY MATERIAL

Genes (20): NOTCH1 NOTCH2 NOTCH3 NRAS NRG1 NT5C2 PALB2 PBRM1 PDGFRA PDGFRB PIK3CA PIK3R1 PTCH1 PTEN RAC1 RAC2 RAD51C RAF1 RB1 RET
Column: ct9-11-e00246-s001.xlsx-Sheet1-Unnamed_3
Caption: SUPPLEMENTARY MATERIAL

Genes (9): ROS1 SETD2 SMAD4 SMO STAT3 STK11 TP53 TSC1 VHL
Column: ct9-11-e00246-s001.xlsx-Sheet1-Unnamed_4
Caption: SUPPLEMENTARY MATERIAL

Genes (12): AKT3 ALK BRAF EGFR ERBB4 FGFR2 FGFR3 NOTCH1 NRG1 RAF1 RET ROS1
Column: ct9-11-e00246-s001.xlsx-Sheet1-Unnamed_5
Caption: SUPPLEMENTARY MATERIAL

Genes (19): AGTRAP CCDC6 CD74 CIT EML4 EPB41 ESRP1 EZR FN1 GOPC KIF5B KLC1 MAGI3 SDC4 SEC16A SLC34A2 SLC34A3 TACC3 WDCP
Column: ct9-11-e00246-s001.xlsx-Sheet1-Unnamed_6
Caption: SUPPLEMENTARY MATERIAL

Genes (54): ABL1 ALK APC ARID1A ARID2 BARD1 BRAF BRCA1 BRCA2 CD74 CHEK2 CREBBP CTNNB1 EGFR EP300 ERBB2 EZH2 FBXW7 FGFR1 FGFR2 FLT3 IDH2 IGF1R IGF2 IL7R JAK1 JAK2 JAK3 KEAP1 KIT KRAS MAP2K1 MAP2K4 MTOR MYC NOTCH1 NOTCH2 NOTCH2NLR NOTCH3 NRG1 NT5C2 PALB2 PBRM1 PDGFRA PDGFRB PIK3CA PIK3R1 PTCH1 RAF1 SETD2 SLC34A2 SMARCA4 STK11 TP53
Column: ct9-11-e00246-s003.xlsx-Sheet2-Unnamed_11
Caption: SUPPLEMENTARY MATERIAL

Paper: PMC7544176
